Gene lists read by software from the paper's tables and supplementary files (Rummagene). Names were converted to human gene symbols, whatever the organism studied; row order is not kept.

Genes (7): CYP3A4, CYP1A2, CYP2C9, CYP2B6, CYP2C19, CYP2E1, CYP2D6
Column: CTS-16-922.nxml--Unnamed_0; CTS-16-922.pdf-4-Unnamed_0
Caption: in clinical study cocktails with at least five CYP enzymes were shown in Table **3**  Clinically validated cocktails involving CYP mediated DDIsPublication dateCYP1A2CYP2B6CYP2C9CYP2C19CYP2D6CYP3A4CYP2E1Application

Paper: PMC10264930
